Paper: PMC9787825
Gene lists read by software from the paper's tables and supplementary files (Rummagene). Names were converted to human gene symbols, whatever the organism studied; row order is not kept.

Column: MNFR-66-2100991.nxml--Symbol
Caption: online tool. Among the transcription factors identified were SP1, STAT3, RelA, and NF‐κB (Table **4**)  Identification of transcription factors potentially modulated by CF consumption and underlying in the genomic modifications by CFTranscription factorSP1RELANFKB1TP53E2F1STAT3JUNMYCHIF1AYY1SP3STAT1AREGR1HDAC1CREB1ESR1ETS1TFAP2ABRCA1PPARGSIRT1WT1EP300IRF1SPI1GATA1FOSUSF1CEBPB
Genes (30): AR BRCA1 CEBPB CREB1 E2F1 EGR1 EP300 ESR1 ETS1 FOS GATA1 HDAC1 HIF1A IRF1 JUN MYC NFKB1 PPARG RELA SIRT1 SP1 SP3 SPI1 STAT1 STAT3 TFAP2A TP53 USF1 WT1 YY1
